Paper: PMC8192062
Source: Rummagene, which extracts columns of genes from supplementary tables. Genes are given as human symbols even where the study used another organism, and not in the table's order.

Column: v1.xml-Table_2-Antibody
Genes (7): SSTR4, SSTR5, SDHB, SSTR2, SSTR1, SDHA, SSTR3
